Gene lists read by software from the paper's tables and supplementary files (Rummagene). Names were converted to human gene symbols, whatever the organism studied; row order is not kept.

Genes (18): BSCL2 AARS1 ATXN1 DNAJB2 DAO ATXN2 CHMP2B CCNF BICD2 CHCHD10 ASAH1 ALS2 ANXA11 AAAS ANG ASCC1 ATP7A DCTN1
Column: fcae087_supplementary_data.docx-3-Gene

Genes (18): FUS KIF5A ERBB4 EXOSC3 GARS1 HEXB EXOSC8 HSPB3 IGHMBP2 FBXO38 HSPB1 GLE1 GLT8D1 HSPB8 ERBB3 FIG4 DYNC1H1 HNRNPA1
Column: fcae087_supplementary_data.docx-3-Gene_1

Genes (18): RBM7 REEP1 SLC5A7 SLC52A3 SMN2 SIGMAR1 PLEKHG5 OPTN SLC52A2 SETX SOD1 PFN1 SLC52A1 PIP5K1C NEFH MATR3 POLG SMN1
Column: fcae087_supplementary_data.docx-3-Gene_2

Genes (16): SS18L1 VRK1 TBK1 UBQLN2 SPG11 TARDBP TUBA4A SPTLC1 UBA1 VAPB VCP TRIP4 TRPV4 SQSTM1 WARS1 SORD
Column: fcae087_supplementary_data.docx-3-Gene_3

Paper: PMC10998343
